Gene lists read by software from the paper's tables and supplementary files (Rummagene). Names were converted to human gene symbols, whatever the organism studied; row order is not kept.

Genes (13): MDM2, ATM, TOP2A, BRCA1, BCL2, TCEAL1, KRT14, ERBB2, SPAG5, EGFR, ERBB4, ERBB3, MDM4
Column: 41416_2019_405_MOESM2_ESM.docx-0-Antigen
Caption: sections were immunohistochemically profiled with the anti-SHON monoclonal antibody and other antibodies (Supplementary Table **S2**)  Supplementary Table S2

Paper: PMC6461947
